Paper: PMC11097485
Gene lists read by software from the paper's tables and supplementary files (Rummagene). Names were converted to human gene symbols, whatever the organism studied; row order is not kept.

Column: 12864_2024_Article_10353.nxml-Table_1-Gene
Genes (8): TEK SLC4A11 CTSG CYP1B1 COL18A1 SOS2 SBF2 FOXC1

Column: 12864_2024_Article_10353.nxml-Table_2-Gene; 12864_2024_10353_MOESM1_ESM.xlsx-S3_Solved_cases-Unnamed_4
Genes (7): SLC4A11 SBF2 CYP1B1 COL18A1 FOXC1 TEK SOS2

Column: 12864_2024_Article_10353.nxml-Table_3-Gene
Genes (7): MYOC CPAMD8 THBS1 TEK GJA1 WDR36 CYP1B1

Column: 12864_2024_10353_MOESM1_ESM.xlsx-S1_Gene_panel-Table_S1_Genes_regions_of_interest_ROIs_used_in_the_filtering_process
Genes (39): PIEZO2 PITX2 ANGPTL7 KERA CREBBP TEK FOXC1 LMX1B WDR36 MYOC OCRL ADAMTS10 SLC4A4 PIEZO1 SH3PXD2B SVEP1 GLIS3 ANGPT1 PXDN LTBP2 THBS1 EFEMP1 SLC4A11 GUCA1C OPTN GJA1 PLOD2 ADAMTS17 LRP2 SBF2 CPAMD8 GPATCH3 FOXE3 COL1A1 TIE1 OPA1 CYP1B1 IFIH1 PAX6

Column: 12864_2024_10353_MOESM1_ESM.xlsx-S4_Cases_with_VUS-Unnamed_4
Genes (6): GJA1 THBS1 ADAMTS17 CPAMD8 MYOC CYP1B1
